Paper: PMC12011804
Source: Rummagene, which extracts columns of genes from supplementary tables. Genes are given as human symbols even where the study used another organism, and not in the table's order.

Column: fphys-16-1554877.nxml-TABLE_1-KLFs
Genes (18): KLF6, KLF7, KLF1, KLF4, KLF11, KLF13, KLF3, KLF14, KLF12, KLF15, KLF10, KLF17, KLF5, KLF18, KLF2, KLF9, KLF16, KLF8
